Paper: PMC11709236 (part 3 of 3)
Gene lists read by software from the paper's tables and supplementary files (Rummagene). Names were converted to human gene symbols, whatever the organism studied; row order is not kept.

Column: pone.0312694.s010.xlsx-a_B-Prfl-Gene-sort-Symbol; pone.0312694.s010.xlsx-b_B-Prfl-Function-sort-Symbol
Genes (30): ADIPOQ, ARV1, CA4, CDK4, CIRBP, CKAP2L, CNOT3, E2F1, EBF1, ERBB2, IFNA2, JAG1, KLF6, MYCL, NFE2L1, NOTCH3, NRIP1, NTRK2, NUPR1, PPARA, RAB1B, SIRT3, SMARCD3, SOX4, SOX9, SPDEF, TBX2, TCF7L2, TPM3, YTHDF2

Column: pone.0312694.s011.xlsx-NOTES-WORKSHEETS_a_b_list_the_IPA_predicted_top_ranked_functional_effects_in_both_high_tolerance_H_and_low_tolerance_L_fish
Genes (412): ABCA1, ABCB7, ABCG1, ACACA, ACACB, ACLY, ACOX1, ACSS2, ACTL6A, ACVR1, ADIPOQ, ADORA2A, AEBP1, AHR, AKR1B1, AKT1, ALKBH5, ANGPT1, ANGPTL3, ANLN, AP3B1, APOB, APOC1, APOE, APP, AR, ARID3B, ARNT2, ARV1, ATF6, ATP5IF1, ATR, AURKB, AXIN1, BACH1, BCAP31, BCL11A, BCL2, BCL6, BHLHE40, BIRC3, BIRC5, BLVRA, BMP7, BMPR1B, BNIP3L, BRD2, BRD4, C9orf72, CA4, CANX, CAPNS1, CARM1, CASK, CCN2, CCNB1, CCNC, CCNK, CD4, CDC20, CDC23, CDC42, CDK1, CDK2AP1, CDK4, CDK6, CDK8, CEBPB, CEBPZ, CELF2, CHCHD10, CHD4, CHMP6, CIP2A, CIRBP, CKAP2L, CKS1B, CLDN7, CLU, CNOT3, COL18A1, CPT1B, CPXM1, CREB3, CSNK2A1, CTBP2, CTH, CYB5R4, CYP1A1, CYP27A1, CYP27B1, CYP2J2, CYP7A1, DCN, DGAT1, DIABLO, DIO2, DKK4, DLL4, DMD, DNMT3A, DSP, E2F1, E2F4, E2F8, EAF2, EBF1, ECSIT, EGFR, EHHADH, EHMT1, EIF2A, EIF2B5, EIF2S1, EIF4G1, EIF4G2, EIF6, ELOVL5, ENTPD5, EP400, EPAS1, EPHX2, EPO, EPOR, ERBB2, ESRRA, ETS1, EWSR1, EZH2, EZR, F3, FABP2, FBN1, FGFR1, FGFR2, FGFR4, FICD, FKBP10, FOSB, FUS, GADD45A, GATA6, GCLM, GLS, GMNN, GNL1, GNMT, GPAT3, GPD1, GPR183, GPX4, GSR, H2AX, HCFC1, HDAC1, HDAC2, HDAC6, HDAC7, HEMK2, HGF, HIF1A, HLF, HMGA1, HMOX1, HNF1B, HNF4A, HNF4G, HNRNPH1, HNRNPK, HNRNPL, HNRNPR, HRAS, HSPA5, HSPG2, HUWE1, ICMT, ID2, ID3, IDH2, IER3, IFNA2, IFNGR1, IGF1, IGF2, IGF2BP3, IGFBP1, IGFBP5, INSIG1, INSIG2, INSR, IRS1, IRS2, ITGA11, ITGA6, ITGB1, ITGB5, JAG1, JDP2, JUN, KEAP1, KL, KLF11, KLF15, KLF6, KMT2D, KPNA2, LAMA2, LAMA4, LAS1L, LCAT, LDLR, LEF1, LEPR, LMNA, LNX2, LONP1, LPL, LRIG1, LRP1, LRP5, LSS, MACROH2A1, MAFK, MAP3K14, MAP3K3, MAP3K5, MAP3K8, MAP4K1, MAP4K4, MAPK14, MAPK7, MBD2, MBOAT7, MDC1, ME1, MED13, MGLL, MKI67, MLH1, MMP11, MMP2, MTDH, MTOR, MXD1, MYCL, MYO6, MYOF, NCOA3, NDRG1, NEK2, NFASC, NFE2L1, NFKB2, NFKBIA, NFYA, NFYC, NGEF, NOCT, NOTCH1, NOTCH3, NPM1, NR0B2, NR1H4, NR1I2, NR2F1, NR2F2, NR3C1, NRG1, NRG2, NRIP1, NRP1, NSD2, NTRK2, NUMB, NUPR1, OSBPL8, PACS1, PAK1, PALMD, PARG, PCYT1A, PDIA6, PDK4, PDLIM2, PELP1, PFDN5, PKM, PLA2R1, PLCL2, PPARA, PPARG, PPARGC1A, PPARGC1B, PPP2R5C, PPP3CA, PPP3R1, PRDM1, PRIMA1, PRKAG3, PRKCE, PRKDC, PRKN, PRMT1, PRMT6, PROM1, PSMD10, PSME3, PTBP1, PTGES3, PTGFR, PTK2, PTPRN2, PTTG1, QKI, RAB1B, RAD21, RAPGEF4, RBBP4, RBCK1, RBL1, RBL2, RBMX, RELA, RELN, RND3, RNF40, RORA, RORC, RPS6KB2, RRP1B, RUVBL1, RUVBL2, RXRA, S1PR4, SALL4, SCAP, SDCBP, SELENOS, SEMA7A, SEPTIN4, SERTAD2, SFRP1, SGPL1, SH2D5, SH3GLB1, SIRT3, SIX5, SLC22A2, SLC30A7, SLC51A, SLC7A11, SMAD3, SMAD4, SMARCA2, SMARCA5, SMARCB1, SMARCD3, SMC1A, SMO, SMOC2, SNAI2, SNRPA, SOX4, SOX9, SPDEF, SPTLC1, SPTLC2, SRA1, SRF, SRPK1, SRSF2, SRSF3, STAT5B, STK24, SVIL, SYVN1, TBX2, TCF3, TCF4, TCF7L2, TEF, TFDP1, TFRC, THBS4, THEM6, THRB, TNFRSF13B, TNFRSF9, TNFSF10, TNFSF12, TOP1, TOX, TP53, TPM3, TRAF2, TRIB3, TRPV1, TTYH1, TXN, UCP2, USF1, USP4, VCP, VEGFB, VTN, YAP1, YTHDF1, YTHDF2, YY1, ZBTB17, ZNF367, ZNRF3

Column: pone.0312694.s012.xlsx-a_transcription_translation-Unnamed_0
Genes (116): AKT1, ATF4, AZIN1, AZIN2, BOP1, CDK9, CNOT1, CNOT2, CNOT3, CNOT4, CNOT6, CNOT7, CNOT9, DAXX, DCP1B, DEPTOR, EEF1A1, EEF1B2, EEF1E1, EEF2K, EIF2A, EIF2AK1, EIF2AK2, EIF2AK3, EIF2AK4, EIF2S1, EIF4B, EIF4E, EIF4EBP1, EIF4EBP2, EIF4EBP3, ELL, ELL2, FMR1, G3BP1, GCN1, GFM1, HEXIM1, HNRNPD, ICE1, LARP1, MED1, MED10, MED11, MED12, MED13, MED15, MED16, MED18, MED19, MED20, MED21, MED22, MED23, MED24, MED26, MED27, MED29, MED30, MED31, MED4, MED6, MED7, MED8, MLST8, MRPL57, MTOR, NELFA, NELFB, NELFE, NOA1, NUCLEOLIN, OAZ1, OAZ2, ODC1, PABPC1, PAIP1, PAIP2, PDCD4, PES1, QRICH1, RBM8A, RHEB, RPL34, RPLP2, RPS16, RPS6KA1, RPS6KA2, RPS6KA3, RPS6KA4, RPS6KB1, RPS6KB2, RPTOR, SAT1, SLC25A15, SMOX, SMS, SRM, SUPT4H1, SUPT5H, SUPT6H, SYNCRIP, TIA1, TIAL1, TOE1, TSFM, TUFM, UBTF, UPF3B, URB1, XRN1, XRN2, YTHDF1, YTHDF2, YTHDF3, ZFP36

Column: pone.0312694.s012.xlsx-c_Sumoylation-Unnamed_0
Genes (11): CBX4, PIAS1, PIAS2, PIAS4, RANBP2, SAE1, SENP1, SUMO1, SUMO2, UBA2, ZNF451

Column: pone.0312694.s012.xlsx-d_Cell_Cycle-Unnamed_0
Genes (53): ATM, ATR, AURKA, BUB1, BUB1B, CCNA1, CCNA2, CCNB1, CCNB2, CCND1, CCNE1, CCNG1, CCNH, CDC20, CDK11B, CDK14, CDK2, CDK20, CDK3, CDK4, CDK5, CDK6, CDK7, CDKN1A, CDKN1B, CDKN3, CHEK1, CHEK2, CKAP2L, E2F1, E2F2, E2F3, E2F4, E2F5, E2F6, E2F7, E2F8, KLF6, MAD2L1, MCM6, NUSAP1, ORC1, PLK1, PLK2, PLK3, PLK4, PRC1, RAD21, RBL1, RBL2, TFDP1, TP53, WEE1

Column: pone.0312694.s012.xlsx-e_Neuro_regulation-Unnamed_0
Genes (262): ABCA1, ABCA5, ABCA8, ABCG1, ABCG5, ABCG8, ABHD2, ABHD6, ACHE, ADCY2, ADCY5, ADCY6, ADORA1, ADORA3, ADRA1A, ADRA1B, ADRA1D, ADRA2A, ADRA2B, ADRA2C, ADRB1, ADRB2, ADRB3, ALDH5A1, ANXA6, APOA1, APOA2, APOA4, APOB, APOE, APP, ARF6, ATP6V0A1, AZIN1, AZIN2, BACE1, BEST1, BIRC5, CAMK2A, CAMK2B, CAMK2D, CD36, CES2, CFLAR, CH25H, CHAT, CHRNA3, CHRNA5, CHRNA7, CHRNB1, CHRNB2, CHRNG, CNR1, COMT, CPLX1, CPLX2, CPLX3, CPLX4, CRHBP, CRHR2, CTCF, CYBC1, CYP46A1, CYP7A1, DAGLB, DDC, DOC2A, DOC2B, FAAH, FAAH2, FDFT1, FMR1, GABBR1, GABBR2, GABRA1, GABRA3, GABRA5, GABRA6, GABRB1, GABRB2, GABRG2, GABRP, GAD1, GAD2, GCLC, GCLM, GGT1, GLRX, GLS, GLUD1, GOSR1, GOSR2, GPT, GPT2, GPX4, GRAMD1B, GRIA1, GRIA2, GRIA3, GRIA4, GRIK1, GRIK2, GRIK3, GRIK4, GRIK5, GRIN1, GRIN2A, GRIN2B, GRIN2C, GRIN2D, GRIP1, GRM4, GRM8, GSR, HMGCR, HMOX1, HSD11B2, HSPA8, HTR1A, HTR1B, HTR1D, HTR1E, HTR1F, HTR2A, HTR2B, HTR2C, HTR3A, HTR3B, HTR3C, HTR3D, HTR3E, HTR4, HTR5A, HTR6, HTR7, INSIG1, INSIG2, KCND3, LAMP2, LDLR, LIPA, LRRK2, MAOA, MAOB, MAPT, MLKL, MYO5B, NAPA, NAPB, NAPEPLD, NPC1, NPC1L1, NPC2, NQO1, NR3C1, NR3C2, NSF, NSG1, OAZ1, OAZ2, ODC1, OPRD1, OPRK1, OPRM1, P2RX1, P2RX3, P2RX4, P2RX5, P2RX7, P2RY12, P2RY13, P2RY2, P2RY4, PAH, PANX1, PARK7, PELI1, PICK1, PINK1, PLCB1, PLCB2, PLCB4, PLCD1, PLCD3, PLCD4, PLCE1, PLCG1, PLCG2, PLCH1, PPARG, PRDX1, PRDX6, PRKACB, PRKCA, PRKCD, PRKCE, PRKCH, PRKCQ, PRKCZ, PRKN, PSEN1, PSEN2, RIMS2, RIMS4, RIPK1, RIPK3, SAT1, SCAP, SCARB1, SCARB2, SLC17A6, SLC17A7, SLC17A8, SLC25A15, SLC6A3, SLC6A4, SMOX, SMS, SNAP25, SNCA, SQLE, SREBF1, SREBF2, SRM, SRXN1, STARD3, STX12, STX1A, STX1B, STX2, STX3, STX4, STX5, STX6, SYN2, SYN3, SYT1, SYT11, SYT2, SYT7, SYT9, TAAR1, TBC1D15, TH, TNIP1, TPH1, TPH2, TRPA1, TRPM3, TRPM8, TRPV1, TRPV2, TRPV3, TRPV4, TSC1, TXN, TXNRD1, UNC13B, VAMP1, VAMP2, VAMP7, YKT6

Column: pone.0312694.s012.xlsx-f_Glutamine-Glutamate_Cycle-Unnamed_0
Genes (70): ADCY2, ADCY5, ADCY6, ARG1, ARG2, ASL, ASNS, ASPG, ASS1, BEST1, CRHBP, CRHR2, ERBB2, GAD1, GAD2, GCLC, GCLM, GGT1, GLRX, GLS, GLS2, GLUD1, GLUL, GPT, GPT2, GPX4, GSR, HMOX1, HSD11B2, JUN, MYCL, MYCN, NQO1, NR3C1, NR3C2, P2RX7, PANX1, PC, PIK3CA, PLCB1, PLCB2, PLCB4, PLCD1, PLCD3, PLCD4, PLCE1, PLCG1, PLCG2, PLCH1, PRDX1, PRDX6, SIRT4, SLC17A6, SLC17A7, SLC17A8, SLC38A4, SLC38A5, SLC6A14, SLC6A19, SLC7A5, SLC7A6, SLC7A7, SLC7A8, SLC7A9, SRXN1, TDG, TP53, TSC1, TXN, TXNRD1

Column: pone.0312694.s012.xlsx-g_ROS-ARE-motif_regulators-Unnamed_0
Genes (14): ATF4, BACH1, CUL3, DPP3, FYN, GSK3B, JUNB, JUND, KEAP1, MAFF, MAFG, MAFK, RBX1, SQSTM1

Column: pone.0312694.s012.xlsx-h_Antioxidant_metabolism-Unnamed_0
Genes (60): AGXT, AGXT2, AHCY, AQP8, ARG1, ARG2, ASL, ASS1, CAT, CBS, COQ10A, COQ10B, COQ2, CTH, DMGDH, GAMT, GCAT, GCLC, GCLM, GGT1, GLRX, GLRX2, GLRX5, GPX1, GPX4, GSR, GSS, GSTM3, GSTO1, GSTP1, GSTT1, HIF1A, HMGCR, HMOX1, MAT2A, MAT2B, MMP2, MPST, MTHFR, MTR, NQO1, PRDX1, PRDX2, PRDX3, PRDX4, PRDX5, PRDX6, RYR1, SHMT1, SHMT2, SIRT3, SLC25A40, SLC6A8, SOD1, SOD2, SRXN1, TXN, TXN2, TXNRD1, TXNRD2

Column: pone.0312694.s012.xlsx-i_Autophagy-Unnamed_0
Genes (291): AMBRA1, ARIH1, ARMCX1, ARMCX2, ARMCX3, ARMCX5, ARMCX6, ARPC2, ARPC3, ASAH2, ATF4, ATF6, ATG101, ATG12, ATG13, ATG14, ATG16L1, ATG2A, ATG2B, ATG3, ATG4A, ATG4B, ATG4C, ATG4D, ATG5, ATG7, ATG9A, ATG9B, ATL1, ATL2, ATL3, BAX, BCL2, BCL2L1, BCL2L13, BECN1, BNIP3, BNIP3L, CALCOCO1, CALCOCO2, CALR, CAMK2A, CAMK2B, CAMK2D, CAMK2G, CAMKK2, CANX, CAPZA1, CAPZA2, CAPZB, CARM1, CCPG1, CDK5RAP3, CEBPB, CENPF, CERS2, CERS5, CERS6, CGAS, CHMP1A, CHMP2A, CHMP3, CHMP4B, CHMP4C, CHMP5, CHMP6, CHMP7, CHP1, CHP2, CLTA, CLTB, CLTC, CNN2, CRLS1, CSNK2A1, CSNK2A2, CSNK2B, CTSA, DEPTOR, DNAJB1, DNM2, EEF1A1, EHMT2, EPG5, ESR1, FBXO2, FBXO27, FIS1, FKBP8, FOS, FOXO3, FUNDC1, GABARAPL1, GABARAPL2, GFAP, GSK3B, HDAC1, HDAC2, HDAC3, HDAC4, HDAC5, HDAC6, HDAC7, HDAC8, HDAC9, HSPA8, HSPB1, IST1, ITCH, ITPR1, ITPR2, ITPR3, JUN, KAT2B, KAT5, KAT6A, KAT7, KAT8, KDM1A, KEAP1, KIF5B, LAMP2, LAMP3, LAMTOR1, LAMTOR2, LAPTM4A, MAP1LC3A, MAP1LC3B, MAP1LC3C, MAPK8, MAPT, MARCHF5, MARCHF9, MCL1, MCOLN1, MCOLN3, MFN1, MFN2, MITF, MLST8, MON1A, MTOR, MUL1, MVB12A, MVB12B, MYD88, NBR1, NEDD4L, NIPSNAP1, NIPSNAP2, NLRX1, NME4, NOD1, NRBF2, NUCLEOLIN, NUFIP1, OPA1, OPTN, OSBP, OSBPL11, OSBPL9, PARL, PDCD6, PDP1, PEX2, PGAM5, PHB1, PHLPP1, PI4K2A, PIK3C3, PIK3R4, PIKFYVE, PINK1, PIP5K1A, PIP5K1B, PLEKHM1, PLS3, PPP3R1, PRKAA1, PRKAA2, PRKAB1, PRKAB2, PRKAG1, PRKAG2, PRKAG3, PRKN, PRMT1, RB1CC1, RBCK1, RETREG1, RETREG2, RETREG3, RHEB, RHOT1, RHOT2, RNF152, RNF31, RPTOR, RTN3, RUBCN, RYR1, RYR2, RYR3, SCAP, SEC62, SERPINA1, SH3GLB1, SHARPIN, SIDT2, SIRT1, SIRT2, SIRT3, SIRT4, SIRT5, SIRT6, SLC33A1, SLC36A1, SLC36A2, SLC36A3, SLC36A4, SMURF1, SNAP29, SNF8, SNX17, SNX4, SNX5, SPATA18, SQSTM1, SRC, STAM2, STAT1, STBD1, STIP1, STX17, TAX1BP1, TBC1D15, TBC1D17, TBK1, TEX264, TFE3, TFEB, TICAM1, TMEM41B, TNF, TNFSF10, TOLLIP, TOMM20, TP53, TPCN2, TRIM13, TRIM16, TRIM21, TRIM5, TRPM2, TSG101, UBE2L3, UBE2QL1, UFL1, UFM1, ULK1, ULK2, UVRAG, VAMP1, VAMP7, VAMP8, VAPA, VAPB, VCP, VPS11, VPS16, VPS18, VPS25, VPS28, VPS33A, VPS36, VPS37A, VPS37B, VPS37C, VPS37D, VPS39, VPS41, VPS4A, WDR45, WHAMM, WIPI1, WIPI2, XBP1, YKT6, YOD1, ZDHHC17, ZFYVE1

Column: pone.0312694.s012.xlsx-j_Autophagy-sort-Unnamed_0
Genes (266): AMBRA1, ARIH1, ARMCX1, ARMCX2, ARMCX3, ARMCX5, ARMCX6, ARPC2, ARPC3, ASAH2, ATF6, ATG101, ATG12, ATG13, ATG14, ATG16L1, ATG2A, ATG2B, ATG3, ATG4A, ATG4B, ATG4C, ATG4D, ATG5, ATG7, ATG9A, ATG9B, ATL1, ATL2, ATL3, BAX, BCL2, BCL2L13, BECN1, BNIP3, BNIP3L, CALCOCO1, CALCOCO2, CAMK2A, CAMK2B, CAMK2D, CAMK2G, CAMKK2, CANX, CAPZA1, CAPZA2, CAPZB, CCPG1, CDK5RAP3, CENPF, CERS2, CERS5, CERS6, CGAS, CHMP1A, CHMP2A, CHMP3, CHMP4B, CHMP4C, CHMP5, CHMP6, CHMP7, CHP1, CHP2, CLTA, CLTB, CLTC, CNN2, CRLS1, CSNK2A1, CSNK2A2, CSNK2B, CTSA, DEPTOR, DNAJB1, DNM2, EEF1A1, EPG5, ESR1, FBXO2, FBXO27, FIS1, FKBP8, FUNDC1, GABARAPL1, GABARAPL2, GFAP, GSK3B, HDAC1, HDAC2, HDAC3, HDAC4, HDAC5, HDAC6, HDAC7, HDAC8, HDAC9, HGS, HSPA8, HSPB1, IST1, ITCH, ITPR1, ITPR2, ITPR3, KAT2B, KAT5, KAT6A, KAT7, KAT8, KEAP1, KIF5B, LAMP2, LAMP3, LAMTOR1, LAMTOR2, LAPTM4A, MAP1LC3A, MAP1LC3B, MAP1LC3C, MAPK8, MAPT, MARCHF5, MCOLN1, MCOLN3, MFN1, MFN2, MLST8, MTOR, MUL1, MVB12A, MVB12B, MYD88, NBR1, NEDD4L, NFE2L2, NIPSNAP1, NIPSNAP2, NLRX1, NME4, NOD1, NRBF2, NUCLEOLIN, NUFIP1, OPA1, OPTN, PARL, PDCD6, PDCD6IP, PDP1, PEX2, PGAM5, PHB1, PHLPP1, PIK3C3, PIK3R4, PIKFYVE, PINK1, PIP5K1A, PIP5K1B, PLEKHM1, PLS3, PRKAA1, PRKAA2, PRKAB1, PRKAB2, PRKAG1, PRKAG2, PRKAG3, PRKN, PRMT1, RB1CC1, RBCK1, RETREG1, RHEB, RHOT1, RHOT2, RNF152, RNF31, RPTOR, RTN3, RUBCN, RYR1, RYR2, RYR3, SCAP, SEC62, SERPINA1, SH3GLB1, SHARPIN, SIDT2, SIRT1, SIRT2, SIRT3, SIRT4, SIRT5, SIRT6, SMURF1, SNAP29, SNF8, SNX17, SNX4, SNX5, SPATA18, SQSTM1, SRC, STAM2, STBD1, STIP1, STX17, TAX1BP1, TBC1D15, TBC1D17, TBK1, TEX264, TFEB, TICAM1, TMEM41B, TNF, TNFSF10, TOLLIP, TOMM20, TP53, TPCN2, TRIM13, TRIM16, TRIM21, TRIM5, TRPM2, TSG101, UBE2L3, UBE2QL1, UFL1, UFM1, ULK1, ULK2, UVRAG, VAMP1, VAMP7, VAMP8, VAPA, VAPB, VCP, VPS11, VPS16, VPS18, VPS25, VPS28, VPS33A, VPS36, VPS37A, VPS37B, VPS37C, VPS37D, VPS39, VPS41, VPS4A, WDR45, WHAMM, WIPI1, WIPI2, XBP1, YKT6, YOD1, ZDHHC17, ZFYVE1
